Source: Rummagene, which extracts columns of genes from supplementary tables. Genes are given as human symbols even where the study used another organism, and not in the table's order.

Genes (6): C2, C3, C4A, C5, C6, NUCLEOLIN
Column: v1.xml-Table_2-peak

Paper: PMC9126020
